Gene lists read by software from the paper's tables and supplementary files (Rummagene). Names were converted to human gene symbols, whatever the organism studied; row order is not kept.

Genes (9): DLX5, EYA1, FOXG1, GATA3, HMX3, PAX2, PAX8, PHOX2B, SOX2
Column: szab023_suppl_supplementary_tables.docx-0-Gene
Caption: PCR amplification of the synthesized cDNA was performed using the primer sets described in **Supplementary Table S1**  Click here for additional data file

Paper: PMC8968745
